Paper: PMC3466557 (part 4 of 7)
Gene lists read by software from the paper's tables and supplementary files (Rummagene). Names were converted to human gene symbols, whatever the organism studied; row order is not kept.

Column: cc-11-3472-s05.xls-C2-CER-Symbol
Genes (2484): A1BG, AADAC, AARS1, AASDHPPT, ABCA3, ABCB10, ABCB6, ABCB7, ABCC1, ABCC3, ABCD3, ABCF2, ABHD11, ABHD12, ABHD16B, ABHD5, ABI1, ABL2, ABTB2, ABTB3, ACAA1, ACAD9, ACAT2, ACBD3, ACBD5, ACKR3, ACLY, ACOT2, ACOT7, ACOX2, ACP1, ACSL3, ACSS1, ACTB, ACTG1, ACVR1, ACY1, ADA, ADAM17, ADCK2, ADCY3, ADGRG6, ADGRL1, ADH5, ADPRM, ADSL, AEN, AGFG1, AGMAT, AGO2, AGPAT1, AGPAT3, AGPAT5, AGR2, AGRN, AHCY, AHCYL1, AHNAK, AHR, AHSA1, AIFM1, AJUBA, AK1, AK2, AKAP1, AKAP12, AKAP17A, AKAP9, AKR1B1, AKR1B10, AKR1C1, AKR1C3, ALDH1A1, ALDH2, ALDH3A1, ALDH3A2, ALDH5A1, ALDH7A1, ALG1, ALG14, ALG8, ALYREF, AMD1, AMN, AMOTL2, ANAPC1, ANAPC11, ANG, ANGPTL4, ANKHD1, ANKK1, ANKS6, ANLN, ANP32E, ANTKMT, ANXA11, ANXA13, ANXA4, ANXA5, ANXA8, AOPEP, AP1M2, AP2A2, AP2B1, AP3D1, AP3M2, APBB2, APEH, API5, APIP, APMAP, APOH, APOL2, APRT, AQP11, AQR, ARAP1, AREG, ARF3, ARF5, ARFGAP3, ARG2, ARHGAP1, ARHGAP11A, ARHGEF39, ARID5B, ARIH2, ARL1, ARL16, ARL3, ARL6IP1, ARL6IP4, ARL6IP6, ARMC7, ARMC9, ARMCX3, ARMCX6, ARPC1A, ARPC2, ARPC5L, ARPP19, ARV1, ARVCF, ASB1, ASB13, ASB9, ASGR1, ASIC1, ASNS, ASPH, ASPM, ASRGL1, ASTN2, ASXL2, ATAD2, ATF2, ATF3, ATF4, ATG12, ATP13A3, ATP13A5, ATP1B1, ATP1B3, ATP2A2, ATP5F1A, ATP5F1D, ATP5F1E, ATP5IF1, ATP5MC1, ATP5MC2, ATP5MC3, ATP5ME, ATP5MF, ATP5MG, ATP5MK, ATP5PB, ATP5PD, ATP5PF, ATP5PO, ATP9A, ATXN10, ATXN2, ATXN2L, ATXN3, AUH, AURKA, AURKAIP1, AXL, AZI2, B3GNT5, B3GNT6, B4GALT2, B4GALT3, B4GALT4, B9D1, BABAM1, BACH1, BAD, BAG1, BAG2, BAG6, BANF1, BANP, BASP1, BAX, BBC3, BCAN, BCAP31, BCAR1, BCAT1, BCCIP, BCL3, BCL6, BCLAF1, BCR, BCS1L, BDH2, BDKRB1, BEND3, BEND7, BET1, BEX1, BEX2, BEX3, BEX4, BID, BIN1, BIRC5, BKGD, BLMH, BLOC1S1, BMERB1, BNIP3L, BOLA2, BOLA3, BRAT1, BRCA1, BRCC3, BRD9, BRI3, BRI3BP, BRK1, BRMS1, BTG1, BTG3, BUB1, BUD23, C11orf24, C15orf40, C18orf21, C19orf33, C1GALT1C1, C1QBP, C1QTNF6, C1S, C1orf50, C21orf58, C2CD2L, C3, C3orf18, C3orf52, C5, C5orf15, C6orf62, C9orf40, CA9, CABP7, CABYR, CACYBP, CADM1, CALM1, CALM2, CALM3, CAMK2N1, CANX, CAPN10, CAPN13, CAPN15, CAPRIN2, CARNMT1, CASP6, CASP7, CAT, CAV1, CAVIN1, CBL, CBR1, CBR3, CBR4, CBS, CBX1, CBX3, CBX5, CCDC174, CCDC28A, CCDC34, CCDC50, CCDC80, CCDC85B, CCDC88A, CCDC90B, CCL2, CCN1, CCNB1, CCNB1IP1, CCNB2, CCND1, CCND3, CCNDBP1, CCNE1, CCNG2, CCNI, CCNL1, CCNQ, CCPG1, CCT2, CCT3, CCT4, CCT5, CCT6A, CCT7, CD24, CD300A, CD44, CD55, CD59, CD86, CD99L2, CDADC1, CDC123, CDC20, CDC23, CDC25A, CDC45, CDCA2, CDCA3, CDCA7, CDCA8, CDK2AP1, CDK2AP2, CDK4, CDK5, CDK6, CDK7, CDKN1C, CDKN3, CDR2, CDR2L, CDRT4, CDV3, CEBPB, CEBPD, CEBPG, CELSR1, CEMIP2, CENPA, CENPE, CENPF, CENPM, CENPN, CENPU, CENPW, CEP170B, CEP55, CERS6, CETN2, CFAP298, CFDP1, CFH, CFHR1, CGB1, CGGBP1, CGREF1, CGRRF1, CHAF1A, CHAF1B, CHCHD1, CHCHD2, CHCHD3, CHD1L, CHEK2, CHGB, CHID1, CHML, CHMP2A, CHORDC1, CHTF18, CHTOP, CIAO2B, CIPC, CIRBP, CISH, CIT, CKAP2, CKLF, CKS1B, CKS2, CLASRP, CLCN3, CLCN6, CLDN1, CLDN11, CLDN12, CLDN3, CLGN, CLIC4, CLIP4, CLK1, CLK3, CLPX, CMC2, CMTM3, CMTM6, CMTM7, CNN2, CNN3, CNNM4, CNOT2, CNOT6, CNP, CNPY2, CNTNAP2, COA3, COASY, COCH, COG2, COG3, COG5, COG8, COL11A2, COL18A1, COMMD4, COPB1, COPE, COPS2, COPS6, COPS9, COPZ1, COQ3, CORO1C, COTL1, COX11, COX16, COX20, COX4I1, COX5A, COX5B, COX6B1, COX6C, COX7A2, COX7B, COXFA4, CPAP, CPEB4, CPLX2, CPS1, CPSF3, CPSF6, CPT1A, CR2, CREB3L4, CREM, CRISPLD2, CRTC2, CRYZ, CSE1L, CSNK1A1, CSNK1D, CSNK1E, CSNK2A2, CSNK2B, CSRP2, CSTF2, CTBP1, CTNNA1, CTNNB1, CTPS1, CTSC, CTSL, CUEDC2, CUL1, CUTA, CXCL1, CXCL2, CXCL3, CXCL5, CXCL8, CXXC5, CYB5A, CYB5B, CYC1, CYCS, CYLD, CYP24A1, CYRIA, CYSTM1, CYTH1, DAAM1, DACT2, DARS2, DBF4, DBI, DCAF10, DCAF11, DCAF13, DCAF4, DCBLD1, DCBLD2, DCDC2, DCLK3, DCLRE1A, DCP1A, DCTN3, DCTN4, DCTN6, DCTPP1, DCUN1D4, DDAH2, DDB1, DDB2, DDC, DDIT3, DDIT4, DDR1, DDX10, DDX23, DDX24, DDX28, DDX39A, DDX3X, DDX46, DDX50, DECR1, DECR2, DENND5A, DERA, DERL1, DERL2, DEXI, DGCR2, DGUOK, DHCR24, DHFR, DHODH, DHRS2, DHRS3, DHRS4, DHRS7, DHX15, DHX9, DIAPH2, DKK1, DLC1, DLD, DLG1, DLGAP4, DLGAP5, DMAC1, DNAJA1, DNAJB1, DNAJB2, DNAJB9, DNAJC1, DNAJC11, DNAJC12, DNAJC8, DNMT1, DNPH1, DOK4, DOLK, DONSON, DORIP1, DPF2, DPH3, DPM1, DPM3, DPP8, DPY19L1, DPYSL2, DPYSL5, DRD2, DROSHA, DSCC1, DSN1, DSP, DSTN, DTL, DTYMK, DUSP1, DUSP4, DUSP5, DUT, DVL1, DYM, DYNC1H1, DYNC1I2, DYNC2I2, DYNLL1, DYNLRB1, DYNLT3, DYRK3, DYRK4, E2F1, E2F2, EAF1, EBNA1BP2, EBP, EBPL, ECH1, ECHDC1, ECHS1, ECI2, ECPAS, ECT2, EDARADD, EDEM3, EDN1, EED, EEF1A1, EEF1E1, EEF2, EEIG1, EFCAB11, EFCAB14, EFHD2, EFNA1, EGLN1, EGLN3, EHD4, EID1, EID2, EIF1, EIF1AX, EIF1B, EIF2AK3, EIF2B1, EIF3B, EIF3D, EIF4A1, EIF4A2, EIF4B, EIF4EBP2, EIF4EBP3, EIF4G2, EIF4H, ELAC2, ELAVL1, ELF3, ELL2, ELMOD3, ELOB, ELOC, ELP2, ELP3, EMC2, EMILIN3, EML4, EMP2, ENC1, ENDOG, ENO1, ENO3, ENOSF1, ENTREP1, ENTREP3, ENY2, EOLA1, EPAS1, EPB41L1, EPC1, EPCAM, EPDR1, EPHX1, EPHX2, EPN2, ERBB2, EREG, ERH, ERICH5, ERLIN1, ERRFI1, ESCO2, ESPL1, ESYT2, ETFB, ETFDH, ETHE1, ETS2, EWSR1, EXO1, EXOC7, EXOSC2, EXOSC3, EXOSC4, EXOSC7, EXOSC8, EZH2, EZR, F12, F2, FA2H, FABP5, FADD, FADS1, FADS2, FAM107B, FAM110A, FAM162A, FAM20B, FAM216A, FAM241B, FAM24B, FAM3C, FAM50A, FAM53C, FAM76B, FAM81A, FAN1, FANCA, FANCC, FANCD2, FANCE, FANCG, FANCI, FANCL, FASTKD2, FBL, FBLN1, FBXL4, FBXO16, FBXO25, FBXO32, FBXO42, FBXO7, FBXO9, FDFT1, FDPS, FDXR, FEN1, FERMT1, FERRY3, FGFR1OP2, FGFR3, FGL1, FH, FHL2, FIBP, FICD, FIP1L1, FIS1, FITM2, FKBP1A, FKBP3, FKBP9, FLCN, FLII, FMC1, FN3KRP, FNBP4, FNDC3A, FNDC3B, FNTA, FNTB, FOS, FOXC1, FOXD1, FOXJ3, FOXM1, FRMD4A, FSAF1, FST, FTMT, FTSJ3, FUS, FXYD2, FYB1, FZD5, G3BP1, GAB2, GABARAPL1, GABPB2, GABRE, GADD45A, GAL3ST1, GALK1, GALK2, GALM, GALNT1, GALNT11, GALNT14, GALNT18, GAMT, GANAB, GAR1, GAREM1, GARRE1, GAS2L1, GATA6, GATAD1, GATD1, GATD3, GCC1, GCC2, GCHFR, GCLC, GCSH, GDF15, GDI1, GEM, GEMIN4, GEMIN6, GET1, GET4, GFM1, GFPT1, GFPT2, GGCT, GGCX, GGH, GH2, GINS2, GIPR, GIT2, GK, GKAP1, GLA, GLRX5, GLT8D1, GMEB1, GMNN, GMPPA, GMPPB, GNA13, GNAI3, GNB5, GNG11, GNL3L, GNPNAT1, GOLGA2, GOLGA4, GOLGA5, GOLGA6A, GOLGA8A, GOLGA8F, GOLGB1, GOLPH3L, GON7, GOPC, GOT1, GOT2, GP9, GPATCH4, GPI, GPR78, GPRC5C, GPRIN2, GPSM1, GPX2, GPX4, GRAMD1C, GRB10, GRB14, GRK5, GRPEL1, GRWD1, GSR, GSS, GSTO1, GSTP1, GTF2F2, GTF2H1, GTF2H5, GTF2I, GTF3C2, GTF3C6, GTPBP2, GTPBP4, GULP1, H1-0, H1-10, H1-2, H2AC18, H2AC20, H2AC7, H2AC8, H2AX, H2AZ1, H2BC15, H3-3A, H3-3B, H3C1, H3C11, H3C14, H3C2, H3C3, H3C6, H3C7, H3C8, H4C11, H4C14, H4C2, H4C3, H4C4, H4C6, H4C8, H4C9, HACD1, HACD2, HACD3, HADH, HAGH, HARS1, HAT1, HAUS1, HAUS6, HAUS8, HBP1, HCFC1R1, HDAC2, HDAC4, HDAC5, HDGF, HDHD5, HDLBP, HECA, HENMT1, HERC4, HERPUD1, HEXB, HEXIM1, HEXIM2, HGD, HGS, HHIPL2, HIBCH, HIGD1A, HILPDA, HINFP, HINT2, HIP1R, HIRA, HIVEP2, HK2, HKDC1, HLCS, HLTF, HMBS, HMGB1, HMGB2, HMGB3, HMGN1, HMGN2, HMGN3, HMGN4, HMMR, HMOX1, HNRNPA2B1, HNRNPA3, HNRNPAB, HNRNPD, HNRNPH3, HNRNPK, HNRNPM, HNRNPR, HOMER1, HOXA3, HPCAL1, HPGD, HPRT1, HPS1, HRAS, HRK, HS1BP3, HSBP1, HSD17B10, HSD17B12, HSF1, HSP90AA1, HSPA13, HSPA14, HSPA1A, HSPA1L, HSPA5, HSPA8, HSPBAP1, HSPBP1, HSPD1, HSPE1, HSPH1, HTATIP2, HYAL2, HYPK, IARS2, IBTK, ICMT, ID1, ID2, IDH3B, IER5L, IFRD1, IFRD2, IFT25, IGBP1, IGF2BP1, IGFBP1, IGFBP2, IGFBP3, IGFBP4, IGFBP7, IKBIP, IL11, IL13RA1, IL15, IL18, IL1R2, IL6R, ILDR1, ILF2, ILF3, IMP3, IMPA2, ING3, INHBA, INHBB, INSIG2, INTS10, INTS8, IQCE, IQGAP1, IQGAP2, IRF2, IRF2BP2, IRF5, IRF7, IRS2, IRX3, IRX5, ISCU, ISG20, ISOC1, ISOC2, ITCH, ITGAE, ITGB1, ITGB3BP, ITM2C, ITPKC, ITSN2, JAG1, JKAMP, JMJD1C, JOSD1, JOSD2, JPT1, JPT2, JUN, KANK2, KAT2A, KATNA1, KBTBD11, KCMF1, KCNK1, KCNS3, KCTD1, KDELR2, KDM3A, KDSR, KHK, KHNYN, KHSRP, KIAA0319, KIAA2013, KIDINS220, KIF11, KIF16B, KIF18A, KIF20A, KIF22, KIF23, KIF2C, KIF4A, KIFC1, KIZ, KLC1, KLC3, KLF11, KLF13, KLF2, KLF4, KLF6, KLHL21, KLHL23, KMT2A, KNSTRN, KNTC1, KPNA2, KPNA4, KRABD4, KRT10, KRT18, KRT7, KRT8, KRT83, KYNU, L3HYPDH, L3MBTL2, LAGE3, LAMB3, LAMP1, LAMP2, LAMTOR2, LAPTM4B, LARP1, LARP1B, LARP6, LARS2, LAS1L, LBH, LBR, LCE1A, LCE3B, LDHA, LDHB, LETMD1, LGALS2, LGALS3, LGALS8, LGR4, LIG1, LIMS1, LIN37, LMAN1, LMAN2L, LMCD1, LMNA, LMNB1, LMNB2, LMO7, LNX2, LOXL2, LPIN1, LPIN2, LPP, LPXN, LRATD1, LRFN1, LRP10, LRP8, LRPAP1, LRR1, LRRC2, LRRC20, LRRC37B, LRRC41, LRRC42, LRRFIP1, LRRFIP2, LSM1, LSM11, LSM14A, LSM3, LSM4, LSM5, LSM7, LTAP1, LTBP4, LTV1, LUC7L3, LURAP1L, LYAR, MACROH2A1, MAD2L1, MAEA, MAFG, MAFK, MAGEA1, MAGEA12, MAGEA2, MAGEA6, MAGED1, MAGED2, MALL, MAN2A2, MAN2B1, MANEAL, MANF, MAP1B, MAP1LC3B, MAP3K10, MAP3K2, MAP3K20, MAP4, MAP4K5, MAP7, MAPK14, MAPK6, MAPRE1, MARCHF9, MARCKS, MARCKSL1, MARVELD1, MAT2A, MBD2, MBD3, MBD6, MBNL2, MBOAT7, MCL1, MCM10, MCM2, MCM3, MCM4, MCM5, MCM6, MCM7, MCMBP, MDH1, MDH2, MDM4, MEA1, MECP2, MED10, MED19, MED29, MED4, MED9, MESD, METRN, METRNL, METTL27, MEX3C, MFN2, MFRP, MFSD12, MGAT5B, MGST2, MGST3, MIB1, MICA, MICAL1, MICALL2, MICB, MICOS10, MID1, MIF, MINDY2, MIPEP, MKKS, MLEC, MLLT10, MLLT11, MLPH, MLYCD, MMP1, MMP10, MND1, MNT, MNX1, MOB4, MOCOS, MOCS2, MON1B, MORC4, MORF4L2, MORN2, MPC2, MPDU1, MPHOSPH6, MPLKIP, MPRIP, MRFAP1, MRFAP1L1, MRM3, MRPL11, MRPL12, MRPL13, MRPL14, MRPL16, MRPL17, MRPL18, MRPL19, MRPL20, MRPL22, MRPL24, MRPL27, MRPL28, MRPL3, MRPL35, MRPL36, MRPL38, MRPL39, MRPL4, MRPL40, MRPL42, MRPL46, MRPL50, MRPL51, MRPL52, MRPL55, MRPL57, MRPS11, MRPS12, MRPS15, MRPS17, MRPS18C, MRPS21, MRPS25, MRPS26, MRPS27, MRPS28, MRPS34, MRPS7, MRTO4, MSANTD3, MSH2, MSH6, MSL3, MSN, MSRA, MSRB1, MSRB2, MT-CO1, MT-ND1, MT-ND2, MT-ND3, MT-ND4, MT-ND6, MT1B, MT1E, MT1F, MT1G, MT1H, MT1X, MT2A, MTCH1, MTDH, MTERF4, MTFR2, MTHFD1, MTHFD2, MTMR1, MTMR3, MTPN, MVD, MXD1, MXI1, MYADM, MYCBP, MYL6, MYLIP, MYLK, MYO10, MYO15B, MYO1C, MYO5B, N4BP3, NACC1, NADSYN1, NAE1, NAGK, NAMPT, NAPRT, NASP, NAXE, NBR1, NCAPD3, NCAPH, NCBP1, NCK1, NCKAP5L, NCLN, NCOA7, NDC80, NDRG1, NDRG2, NDST2, NDUFA1, NDUFA10, NDUFA11, NDUFA12, NDUFA13, NDUFA2, NDUFA5, NDUFA7, NDUFA8, NDUFA9, NDUFAB1, NDUFAF5, NDUFB1, NDUFB10, NDUFB2, NDUFB3, NDUFB4, NDUFB6, NDUFB7, NDUFB8, NDUFB9, NDUFC1, NDUFC2, NDUFS3, NDUFS5, NDUFS6, NDUFS7, NDUFS8, NEDD4L, NEDD8, NEK2, NEK9, NELFA, NET1, NETO2, NEU1, NF2, NFE2L1, NFE2L2, NFIA, NFIL3, NFKBIA, NFKBIE, NFS1, NFU1, NGEF, NGLY1, NHERF1, NHP2, NIBAN1, NICN1, NIF3L1, NINJ1, NIPSNAP1, NIT1, NKD2, NLE1, NMB, NMD3, NME1, NME3, NME4, NMT1, NNMT, NOL11, NOL6, NOLC1, NOP16, NOP56, NPM3, NPRL3, NPTX1, NQO1, NQO2, NR0B1, NR1D1, NR1D2, NR1H3, NR2F1, NR2F2, NR4A1, NR4A3, NRAS, NRBF2, NREP, NRG1, NRIP1, NRP1, NSD2, NSF, NSMCE1, NSMCE2, NSMCE4A, NT5C3A, NTHL1, NTMT1, NTN4, NTPCR, NTRK3, NTS, NUCB2, NUCKS1, NUCLEOLIN, NUDC, NUDCD1, NUDT1, NUDT16L1, NUDT4, NUDT5, NUDT6, NUF2, NUP205, NUP37, NUP85, NUP93, NUP98, NUS1, OAS3, OAT, OAZ1, OAZ2, OCIAD2, OCLN, OCRL, OGA, OGFRL1, OGT, OIP5, OPA1, OPTN, OSBP, OSBPL10, OSBPL6, OSER1, OSGEP, OSTC, OTOF, OTUD1, P4HA3, PA2G4, PABPC1L, PABPN1, PAFAH1B1, PAFAH1B3, PAGR1, PAICS, PALLD, PAQR3, PAQR5, PARD3, PARK7, PARP1, PARP6, PAWR, PAXIP1, PBK, PBLD, PBX1, PCBD1, PCDH9, PCK2, PCLAF, PCNA, PCNX2, PCOLCE2, PCSK5, PCYOX1, PDAP1, PDCD5, PDCD6, PDCD6IP, PDCL3, PDE4B, PDE4DIP, PDHB, PDIA5, PDLIM5, PDSS1, PDXK, PDZD7, PEA15, PELO, PER1, PFAS, PFDN2, PFDN6, PFKFB3, PFKM, PFKP, PGAM1, PGK1, PGM2L1, PGM3, PGRMC2, PHB1, PHF10, PHF19, PHF21A, PHF3, PHKA2, PHKB, PHLDA1, PHLDB3, PIERCE2, PIF1, PIGA, PIGC, PIGF, PIGO, PIGY, PIK3C2B, PIK3R5, PIM1, PIM3, PIMREG, PIP4P1, PIR, PITPNA, PITPNB, PJA2, PKMYT1, PKP3, PLAGL2, PLAUR, PLCB2, PLCE1, PLCXD1, PLD1, PLEC, PLEK2, PLEKHB2, PLEKHG3, PLEKHM1, PLEKHO1, PLIN2, PLK1, PLK2, PLOD2, PLPP6, PLS3, PLXND1, PMAIP1, PMEPA1, PMM1, PMP22, PMPCA, PMVK, PNKD, PNN, PNPT1, PNRC1, POC1A, POGLUT2, POLD1, POLD3, POLR1D, POLR1G, POLR2C, POLR2F, POLR2L, POLR3C, POLR3D, POLR3E, POLR3H, POLR3K, PON2, PON3, POP1, POP4, POP5, PPA2, PPARG, PPDPF, PPFIBP2, PPIA, PPIAL4A, PPID, PPIL1, PPIL2, PPM1F, PPP1R15A, PPP1R18, PPP1R7, PPP2R2A, PPP2R3C, PPP2R5B, PPP3CC, PPP6R1, PPT1, PRADC1, PRAME, PRC1, PRDM4, PRDX1, PRDX3, PRDX4, PRDX5, PRELID3A, PRIM1, PRKAG2, PRKCZ, PRKX, PRMT1, PRMT2, PRMT7, PRORP, PROS1, PRPF31, PRPF38A, PRPH, PRPS1, PRPS1L1, PRSS23, PRXL2A, PSAP, PSAT1, PSEN1, PSEN2, PSKH1, PSMA1, PSMA3, PSMA4, PSMA5, PSMA6, PSMA7, PSMB1, PSMB10, PSMB2, PSMB3, PSMB4, PSMB5, PSMB6, PSMB9, PSMC1, PSMC3, PSMC5, PSMD1, PSMD12, PSMD14, PSMD2, PSMD6, PSME2, PSME3, PSME3IP1, PSPC1, PSPH, PTCD1, PTDSS1, PTEN, PTGR1, PTGS2, PTMA, PTOV1, PTP4A2, PTPMT1, PTPN11, PTPN18, PTPN2, PTPN21, PTPRH, PTPRK, PTTG1, PTTG2, PUDP, PVR, PWP2, PXMP2, PXMP4, PXN, PYCR2, PYCR3, QDPR, QPCT, QTRT2, RAB11A, RAB11FIP5, RAB15, RAB1A, RAB21, RAB22A, RAB24, RAB32, RAB39B, RAB3GAP1, RAB3IL1, RAB43, RAB4A, RAB5A, RAB5IF, RAB9A, RABAC1, RABEP1, RABGEF1, RABGGTB, RABIF, RABL6, RACGAP1, RAD51C, RAD54L, RALA, RALGAPA1, RAN, RANBP1, RANBP3, RANBP9, RAP2C, RAPGEF2, RAPH1, RARS1, RASEF, RASSF2, RASSF7, RB1CC1, RBBP7, RBCK1, RBKS, RBM12, RBM14, RBM17, RBM18, RBM22, RBM8A, RBX1, RCC2, RCL1, RDX, RECQL4, REEP5, RELB, RER1, RFC2, RFC4, RFC5, RFFL, RFT1, RFWD3, RFX5, RFXANK, RGPD8, RGS10, RGS2, RHCG, RHOA, RHOBTB1, RHOF, RICTOR, RIDA, RIMS3, RIN2, RINT1, RIOK3, RIPK2, RIPK4, RIT1, RMC1, RMP64, RNASE4, RNASEH1, RNASEH2A, RNASEH2C, RNASET2, RNF103, RNF113A, RNF114, RNF115, RNF128, RNF14, RNF157, RNF43, ROCK2, ROM1, RP9, RPA1, RPA2, RPA3, RPA4, RPL10, RPL12, RPL13, RPL18A, RPL22L1, RPL28, RPL39L, RPL7, RPL7L1, RPL9, RPLP0, RPP21, RPS19BP1, RPS26, RPS27L, RPTOR, RRAGC, RRAS, RRAS2, RRM1, RRM2, RRP1B, RRP7A, RSF1, RSL1D1, RSL24D1, RSPH3, RSPO3, RSRP1, RTCA, RTCB, RTEL1, RTF1, RTN4IP1, RTN4RL1, RUBCN, RUVBL1, RUVBL2, RWDD2A, RWDD4, RXRA, RXYLT1, RYBP, S100A10, S100A11, S100A13, S100A3, S100A4, SAC3D1, SACK1D, SAE1, SAMD10, SAMM50, SAP30BP, SAPCD2, SARAF, SARS2, SAT1, SAT2, SBNO1, SCAMP5, SCARB1, SCARB2, SCD, SCFD1, SCLY, SCO1, SCP2, SCRIB, SCYL1, SCYL2, SDC1, SDCBP, SDF2, SDHA, SDHAF3, SDHB, SDHD, SDSL, SEC11C, SEC14L1, SEC14L4, SEC23B, SEC24A, SEC24B, SEC24D, SEC31A, SEH1L, SEL1L, SELENBP1, SELENOH, SELENOK, SELENOM, SELENOS, SELENOT, SEPHS2, SERBP1, SERF1B, SERINC1, SERP1, SERPINB8, SERTAD1, SET, SETDB1, SETX, SF3A1, SFN, SFRP1, SFRP4, SFXN4, SGK3, SGO2, SH3BGRL, SH3BGRL3, SH3BP5, SH3GLB1, SH3RF1, SHC1, SHC2, SHCBP1, SHMT1, SIGMAR1, SIPA1L3, SIRT1, SIRT7, SIVA1, SKA2, SKIC3, SKIC8, SKP1, SLBP, SLC16A3, SLC20A1, SLC22A5, SLC25A13, SLC25A14, SLC25A25, SLC25A29, SLC25A3, SLC25A36, SLC27A1, SLC27A2, SLC27A5, SLC2A1, SLC33A1, SLC33A2, SLC35B2, SLC35E4, SLC38A1, SLC38A2, SLC38A6, SLC39A13, SLC39A8, SLC3A2, SLC45A4, SLC7A5, SLC7A7, SLC9D1, SLIRP, SLIT3, SLK, SLTM, SLU7, SMAD3, SMAD4, SMARCA4, SMARCAL1, SMARCD1, SMARCD3, SMC1A, SMC4, SMG1, SMIM11, SMIM29, SMO, SMOC1, SMOX, SMPD3, SMPDL3A, SMUG1, SNAPC2, SNAPC4, SNAPIN, SND1, SNF8, SNN, SNRNP25, SNRNP35, SNRNP70, SNRPA, SNRPA1, SNRPC, SNRPD1, SNRPD2, SNRPE, SNRPF, SNRPG, SNU13, SNURF, SNX2, SNX5, SNX7, SNX9, SOD1, SOD2, SORD, SP100, SPA17, SPAAR, SPAG5, SPAG9, SPC25, SPCS1, SPCS2, SPEG, SPIDR, SPIRE1, SPPL3, SPR, SPSB2, SPSB3, SPTBN1, SPTLC2, SPTSSA, SPTY2D1, SQOR, SQSTM1, SRA1, SREBF1, SREK1IP1, SRP54, SRP72, SRP9, SRPK1, SRPK2, SRPRA, SRRT, SRSF1, SRSF10, SRSF2, SRSF3, SRSF5, SRSF6, SRSF7, SRSF9, SSB, SSBP1, SSBP4, SSR2, SSR3, SSRP1, SSU72, ST3GAL1, ST3GAL5, STAG2, STARD13, STARD3NL, STARD7, STAT1, STAT4, STIP1, STK17A, STK24, STK38L, STK40, STMN1, STOML2, STRAP, STRN3, STX1A, STX3, STX5, SUB1, SUCLG1, SUCO, SULF2, SULT1A2, SULT1A3, SULT2B1, SUMF1, SUMO3, SUPT16H, SUSD2, SUV39H2, SUZ12, SVIL, SWAP70, SYF2, SYNCRIP, SYNE1, SYNM, SYTL5, SYVN1, TACC3, TAF1A, TAF1C, TAF1D, TAFA5, TAGLN2, TALDO1, TANC2, TAOK3, TAP1, TARBP2, TARDBP, TAX1BP1, TBC1D14, TBC1D15, TBC1D3, TBC1D31, TBCD, TBX2, TCEA1, TCEAL9, TCF12, TCF3, TCF7, TCP1, TCP11L1, TDP1, TDP2, TEF, TEFM, TEP1, TERF2IP, TES, TESK1, TEX10, TF, TFAM, TFG, TFPI, TFPI2, TFRC, TGDS, TGFBI, TGOLN2, THAP8, THBS1, THEM5, THOC7, THOP1, THRA, TIAL1, TICAM1, TICRR, TIMELESS, TIMM10, TIMM13, TIMM21, TIMM23, TIMM50, TIMM8B, TIMM9, TIMMDC1, TIPARP, TIPRL, TJP1, TK1, TKT, TLE1, TLE5, TM4SF18, TM4SF4, TM7SF3, TMA7, TMCC1, TMED10, TMEFF2, TMEM147, TMEM14A, TMEM14B, TMEM186, TMEM205, TMEM37, TMEM39A, TMEM42, TMEM50A, TMEM86B, TMEM97, TMF1, TMPO, TMSB4X, TMX1, TMX2, TNFAIP2, TNFAIP8, TNFRSF10B, TNFRSF1A, TNIP1, TNKS, TNR, TNS3, TNS4, TOM1L1, TOMM20, TOMM40, TOMM40L, TOMM5, TOP1MT, TOP2A, TOP2B, TOPBP1, TOR3A, TPCN1, TPD52L1, TPI1, TPM1, TPM2, TPM3, TPR, TPX2, TRA2A, TRA2B, TRADD, TRAPPC2B, TRAPPC2L, TRAPPC4, TRERF1, TRIAP1, TRIB1, TRIB3, TRIM11, TRIM25, TRIM26, TRIM4, TRIM6, TRIM8, TRIP11, TRIP4, TRMT10C, TRMT5, TRMU, TRUB1, TSEN15, TSEN2, TSFM, TSG101, TSLIG1, TSN, TSPAN14, TSPAN4, TSPAN6, TST, TTC13, TTC19, TTC9C, TTLL3, TUBA1B, TUBA1C, TUBA4A, TUBA4B, TUBA8, TUBB2A, TUBB3, TUBB4B, TUBB8, TUFM, TUFT1, TUSC2, TVP23B, TXN, TXN2, TXNDC11, TXNDC15, TXNDC17, TXNL4A, TXNRD1, TYMS, U2AF1, U2AF1L4, UBA52, UBAC1, UBALD2, UBE2B, UBE2C, UBE2E3, UBE2H, UBE2I, UBE2L3, UBE2N, UBE2S, UBE2T, UBE2V1, UBE2V2, UBFD1, UBIAD1, UBL5, UBOX5, UBP1, UBQLN2, UBR7, UCHL5, UFD1, UGCG, UGT1A6, UHRF1, UHRF2, UIMC1, ULK1, UMPS, UNG, UNKL, UPF1, UPP1, UQCR10, UQCR11, UQCRC1, UQCRFS1, UQCRH, URB1, URM1, UROS, USO1, USP16, USP18, USP3, USP31, USP32, USP35, USP39, USP6, UTP25, UTP3, VAT1, VAV1, VAV3, VCF2, VCP, VDAC1, VDAC3, VHL, VIM, VIRMA, VMP1, VOPP1, VPS18, VPS28, VPS35, VPS37B, VPS37C, VRK2, VTI1B, WAC, WARS2, WASHC4, WDHD1, WDR1, WDR18, WDR26, WDR3, WDR33, WDR4, WDR41, WDR45, WDR54, WDR73, WDR77, WDR82, WDR97, WHAMM, WIPF2, WIPI1, WNT2B, WRN, WTAP, WWC1, WWTR1, XBP1, XPO1, XRCC5, XRCC6, XYLT2, YBX1, YIPF4, YIPF5, YIPF6, YPEL2, YPEL4, YTHDF1, YWHAB, YWHAE, YWHAG, YWHAH, YWHAQ, YY1AP1, ZBED1, ZBTB21, ZC3H6, ZC3HAV1, ZCCHC17, ZCCHC2, ZCCHC7, ZDHHC16, ZFAND1, ZFAND2A, ZFAND2B, ZFAND5, ZFAND6, ZFP36, ZFP62, ZFYVE1, ZFYVE27, ZMPSTE24, ZNF133, ZNF165, ZNF195, ZNF227, ZNF276, ZNF277, ZNF354A, ZNF394, ZNF395, ZNF446, ZNF462, ZNF473, ZNF524, ZNF552, ZNF555, ZNF587, ZNF593, ZNF598, ZNF622, ZNF629, ZNF697, ZNF7, ZNF707, ZNF710, ZNG1A, ZNG1B, ZNRF3, ZWINT

Column: cc-11-3472-s05.xls-CdCl2-Symbol
Genes (1494): AAR2, AARS1, ABCB10, ABCC3, ABHD5, ABL2, ABTB2, ABTB3, ACAA2, ACBD3, ACO2, ACOT2, ACOT7, ACOX2, ACSS1, ACTB, ACTL6A, ACTL8, ACTR10, ADCK2, ADCY3, ADGRG1, ADRA2C, AEBP2, AGFG1, AGPAT3, AHCTF1, AHNAK, AHR, AIMP1, AJUBA, AK2, AKAP1, AKAP17A, AKIP1, AKR1B10, AKR1C1, ALDH2, ALDH3A2, ALDH7A1, ALDOA, ALG5, ALPK2, ALS2CL, ALYREF, AMD1, AMIGO2, ANAPC1, ANAPC4, ANAPC5, ANG, ANGPTL4, ANKRD10, ANKRD11, ANP32B, ANP32E, ANTKMT, ANXA1, ANXA11, ANXA4, ANXA5, AOPEP, AP1M2, AP2B1, AP5Z1, APEX1, APOH, APOL2, ARF1, ARF3, ARFGAP1, ARFIP2, ARHGAP1, ARHGAP11A, ARHGAP17, ARHGEF18, ARL1, ARL6IP1, ARPC1B, ARPC5L, ARV1, ASB13, ASNS, ASPH, ASTN2, ATAD2, ATF2, ATF3, ATF7IP2, ATG12, ATG5, ATIC, ATL2, ATP1B1, ATP2A2, ATP5MC1, ATP5MC2, ATP5MC3, ATP5ME, ATP6V0A1, ATP6V0B, ATP6V0C, ATP6V0D1, ATP6V0E1, ATP6V1A, ATP6V1C1, ATP6V1D, ATP6V1E1, ATP6V1E2, ATP6V1F, ATP6V1G1, ATP6V1H, ATP9A, ATR, ATRAID, AURKA, AVPI1, AZIN1, B3GALNT2, B4GALT1, B4GALT2, B4GALT4, BAG1, BAG3, BAG5, BAIAP2, BAIAP2L2, BANP, BARD1, BASP1, BAZ1A, BAZ1B, BBX, BCKDK, BCL3, BCS1L, BEX2, BIN1, BIRC2, BIRC5, BLMH, BLOC1S2, BLTP2, BLVRA, BMAL1, BNIP3, BOLA1, BOLA3, BOP1, BPGM, BRAT1, BRCA1, BRCC3, BRD7, BRI3, BRI3BP, BRMS1, BTBD6, BTN2A2, C19orf33, C1GALT1C1, C1S, C8orf33, CACYBP, CAD, CALCB, CALM1, CALM2, CALM3, CALR, CAMK2G, CAMK2N1, CAMTA2, CAPRIN1, CARHSP1, CASP3, CASP9, CAST, CAT, CAV1, CAVIN1, CBX1, CCDC167, CCDC34, CCDC6, CCDC85B, CCDC88A, CCL2, CCL26, CCN1, CCNA2, CCNB1, CCNB1IP1, CCNB2, CCND3, CCNI, CCNQ, CD24, CD44, CD99L2, CDC20, CDC23, CDC26, CDC45, CDCA3, CDCA7, CDCA7L, CDCA8, CDH15, CDK2AP1, CDKN1A, CDKN1B, CDKN2C, CDKN2D, CDRT4, CDT1, CEBPD, CEBPG, CEMIP, CEMIP2, CENATAC, CENPA, CENPE, CENPF, CENPW, CEP15, CERS2, CFAP97, CFD, CGREF1, CHAF1A, CHAF1B, CHCHD2, CHCHD4, CHD1L, CHEK1, CHGB, CHKA, CHMP1B, CHMP2B, CHMP4C, CHORDC1, CHSY1, CHTF18, CHTOP, CIAO1, CIAO2A, CIT, CKAP5, CKLF, CLCN6, CLIC1, CLIC4, CLK1, CLN3, CLNS1A, CLU, CMC2, CNBP, CNN2, CNOT10, CNP, COA3, COASY, COG2, COG3, COG8, COL7A1, COLEC11, COMMD1, COMMD9, COMTD1, COPS3, COPS4, COPS6, CORO1C, COX11, COX16, COX7A2L, COXFA4L3, CPAP, CPEB4, CPLX2, CPSF3, CPSF4, CPSF6, CR2, CREM, CRIPT, CRTC2, CRYAB, CSE1L, CSNK1A1, CSRP2, CTBP1, CTDSP1, CTDSP2, CTNNA1, CTNNB1, CTSA, CTSL, CTSZ, CUL1, CXCL1, CXXC5, CYB5A, CYB5R3, CYB5R4, CYFIP1, CYP24A1, CYP51A1, CYTH1, DAD1, DARS1, DBF4, DBN1, DCBLD2, DCLRE1A, DCTN2, DCTN4, DCTPP1, DDAH2, DDB2, DDC, DDIT3, DDR1, DDRGK1, DDX1, DDX23, DDX28, DDX46, DDX47, DDX54, DEDD2, DEGS1, DENND3, DEXI, DGUOK, DHFR, DHRS2, DHRSX, DHX16, DHX30, DHX9, DIAPH1, DIMT1, DKC1, DLG5, DLGAP5, DLST, DLX4, DMAC1, DNAJA1, DNAJA3, DNAJB1, DNAJB11, DNAJB2, DNAJB4, DNAJB6, DNAJB9, DNAJC2, DNAJC8, DNAJC9, DNTTIP2, DPF2, DPM1, DPY19L1, DRAP1, DRG1, DROSHA, DSCC1, DTL, DTWD1, DTYMK, DUSP1, DUSP12, DUSP14, DUSP16, DUSP5, DUT, DYNC1H1, DYNC1LI2, DYNC2I2, DYNLL1, DYNLL2, DYNLT1, E2F1, E2F2, EAF1, ECI1, ECI2, ECPAS, ECT2, EDN1, EED, EEIG1, EFHD2, EHD2, EIF2B4, EIF2S2, EIF3B, EIF3E, EIF3F, EIF3H, EIF4A1, EIF4A2, EIF4EBP2, EIF5, EIF5B, EIPR1, ELAC2, ELAVL1, ELL2, ELOVL5, EMC2, EML4, EMP1, EMP2, ENDOG, ENO3, ENTREP3, EPAS1, EPCAM, EPDR1, EPN2, EREG, ERLIN1, ERP29, ESYT2, EXO1, EXOSC10, EXOSC8, EXOSC9, EXT2, EZH2, F11R, F12, F8A1, FA2H, FADD, FADS2, FAF2, FAHD2A, FAIM, FAM110A, FAM13B, FAM156A, FAM162A, FAM20C, FAM241B, FAM24B, FAM53C, FAM86B1, FAM89A, FAN1, FANCA, FANCG, FANCI, FARSB, FASTK, FASTKD2, FBXL15, FBXL19, FBXO17, FBXO21, FBXO41, FBXW5, FERMT1, FGFR3, FHL2, FICD, FITM2, FJX1, FKBP11, FKBP2, FLOT1, FN3KRP, FNTB, FOS, FOSL2, FOXA2, FOXC1, FOXF2, FOXQ1, FSAF1, FUBP1, FUOM, FUS, FXR1, FZD2, G3BP2, GABPB2, GADD45A, GADD45B, GAL3ST1, GALNT14, GATD3, GBA1, GCLC, GCNA, GDF15, GDI1, GEM, GEMIN4, GEMIN6, GEMIN7, GET4, GFPT1, GGA1, GGNBP2, GHITM, GINS2, GJC2, GLB1, GLIPR1, GLRX3, GLRX5, GLS, GLT8D1, GMPS, GNA11, GNE, GNG11, GNL3, GNPDA1, GNPTG, GNRH2, GOLGA4, GP9, GPATCH4, GPBP1, GPD1L, GPN1, GPRC5C, GPRIN2, GRB14, GRK5, GSR, GSS, GTF2H1, GTF2I, GTF3C2, GTPBP1, GYG1, GZF1, H1-0, H1-10, H1-3, H1-4, H2AC18, H2AX, H2AZ1, H2BC15, H3-3A, H3-3B, H4C13, H4C2, H4C3, H4C4, HADH, HARS2, HAT1, HAUS6, HDAC7, HDDC3, HDGF, HDHD5, HEATR1, HECTD1, HERC4, HERPUD1, HES1, HEXA, HEXIM1, HGD, HGH1, HHIPL2, HIKESHI, HILPDA, HINFP, HINT2, HIPK1, HIRA, HKDC1, HLA-C, HLA-F, HLA-G, HMGB1, HMGB2, HMGB3, HMGCS1, HMGN2, HMMR, HMOX1, HNF1A, HNRNPA1, HNRNPA2B1, HNRNPA3, HNRNPAB, HNRNPD, HNRNPDL, HNRNPF, HNRNPH1, HNRNPH3, HNRNPR, HNRNPU, HNRNPUL1, HOMER1, HOXC13, HP1BP3, HPS5, HPS6, HS6ST1, HSF1, HSP90AA1, HSPA1A, HSPA1L, HSPA4L, HSPA5, HSPA6, HSPA8, HSPB1, HSPH1, HTATSF1, HTRA1, HTRA3, HYAL2, HYPK, IARS2, ID1, ID2, IDS, IER2, IER3, IER5, IER5L, IFRD1, IFRD2, IFT22, IFT25, IGF2BP1, IGF2R, IGFBP3, IK, IL11, ILRUN, IMMT, IMPA1, IMPDH1, INAVA, INHBB, INSIG1, INTS15, IPO4, IQCE, IRF2BP2, IRF5, ISG15, ISOC1, ITGA7, ITGAV, ITGB1, ITGB1BP1, ITGB5, JADE1, JAG1, JAGN1, JPH3, JTB, KANK2, KAT5, KBTBD4, KCNK5, KCTD1, KCTD11, KCTD3, KDM3B, KEAP1, KIAA0232, KIAA2013, KIF20A, KIF22, KIF23, KIF2A, KIF2C, KIF3C, KIFBP, KIFC1, KLF13, KLHDC2, KLHL18, KLHL21, KLHL23, KNSTRN, KNTC1, KPNA2, KPNB1, KRAS, KRT15, KRT18, LAMB1, LAMB2, LAMB3, LAMC2, LAMP1, LAMTOR2, LAMTOR3, LAMTOR5, LAPTM4B, LARP1, LAS1L, LASP1, LBR, LEO1, LGR4, LIG1, LIN7B, LMCD1, LMNB1, LMNB2, LMO2, LOC389831, LONP1, LPGAT1, LPP, LRATD1, LRFN3, LRFN4, LRR1, LRRC14, LRRC20, LRRC8A, LSM14A, LSM8, LTAP1, LTBR, LTV1, LUC7L2, LUC7L3, LY6K, M6PR, MAD2L1, MAEA, MAFG, MAFK, MAGEA6, MALL, MALSU1, MAN2A2, MANF, MAP1LC3B, MAP2K1, MAP3K2, MAP3K6, MAP4, MAP7, MAPK1IP1L, MAPK6, MAPKAPK5, MAPRE1, MAPT, MARCKS, MARVELD1, MAT2A, MBD1, MBD2, MBNL2, MBOAT2, MBTPS1, MCL1, MCM10, MCM2, MCM3, MCM4, MCM5, MCM6, MCM7, MCMBP, MCTS1, MDH1, ME1, MED10, MED22, MED6, MELK, MET, METAP2, METRN, METRNL, METTL1, METTL5, METTL9, MFN2, MGLL, MGRN1, MICA, MICB, MID1, MIMS1, MKKS, MLC1, MLEC, MLPH, MMD, MMS19, MND1, MNX1, MOB4, MON1B, MORC4, MORF4L2, MPG, MPLKIP, MPST, MROH6, MRPL12, MRPL15, MRPL16, MRPL18, MRPL19, MRPL35, MRPL38, MRPL39, MRPL41, MRPL46, MRPL48, MRPL57, MRPL58, MRPL9, MRPS11, MRPS12, MRPS2, MRPS23, MRPS25, MRPS26, MRPS28, MRPS33, MRPS34, MRPS5, MRPS9, MSH2, MSH6, MSI2, MSL3, MSX1, MT1A, MT1B, MT1E, MT1F, MT1G, MT1H, MT1X, MT2A, MTCP1, MTERF4, MTFP1, MTHFD1, MTHFS, MTIF2, MTR, MUC5AC, MUS81, MVK, MYC, MYCBP, MYH9, MYL6, MYL6B, MYO19, MYO1B, MYO5B, MYOM2, NACC1, NAGPA, NASP, NAT9, NAV2, NCAPD3, NCAPH, NDC80, NDFIP1, NDRG1, NDUFA2, NDUFA5, NDUFAF4, NDUFB10, NDUFC2, NEK9, NEO1, NET1, NETO2, NEU1, NFE2L2, NFIA, NFKBIA, NFKBIB, NFS1, NHSL3, NIBAN2, NIF3L1, NINJ1, NKAP, NLE1, NME3, NNMT, NOC3L, NOL3, NOL8, NOP16, NOP56, NOP58, NOSIP, NQO1, NR0B1, NR1H3, NR2C2AP, NR2F1, NR2F2, NR3C1, NR4A1, NRG1, NRIP1, NRP1, NSD2, NSMAF, NSMCE4A, NSUN2, NUCKS1, NUCLEOLIN, NUDT22, NUDT5, NUF2, NUP205, NUP43, NUP85, NUP93, OCIAD2, OCRL, ODC1, OS9, OSBPL3, OSCAR, OSER1, OSGEP, OXTR, P4HA2, P4HA3, P4HB, PA2G4, PAICS, PAIP1, PAQR7, PARP2, PARP4, PAWR, PAXIP1, PBK, PBX1, PC, PCBP1, PCK2, PCLAF, PCM1, PCNA, PCOLCE2, PCSK5, PDCD7, PDRG1, PDS5A, PEA15, PELO, PEPD, PEX14, PFAS, PFDN2, PGAP4, PGD, PGK1, PHB2, PHF13, PHF8, PHIP, PHKB, PHLDA1, PI4KB, PIF1, PIGO, PIGY, PIK3C2B, PIMREG, PIP4P1, PIR, PITPNA, PKP3, PLA2G4A, PLAU, PLCE1, PLCXD1, PLEC, PLEK2, PLEKHB2, PLEKHJ1, PLK1, PLK2, PM20D2, PMAIP1, PMEPA1, PNN, POC1A, PODXL, POLD1, POLD3, POLD4, POLG, POLR2F, PON2, POP5, POR, PPARG, PPIC, PPOX, PPP1CC, PPP1R10, PPP1R15A, PPP1R16A, PPP1R9B, PPP2CA, PPP2R3C, PPRC1, PRDX5, PRKCZ, PRMT5, PRMT7, PROP1, PRPF31, PRPF38A, PRPSAP1, PRR7, PRSS23, PSAP, PSIP1, PSMA1, PSMB10, PSMD1, PSMD3, PSME3IP1, PSMG2, PTCD1, PTEN, PTGES3, PTK2, PTMA, PTPMT1, PTPN12, PTPRF, PTPRK, PTS, PTTG1, PUF60, PUS1, PUSL1, PWP1, PWP2, PXMP2, PXN, PYCR3, QDPR, R3HCC1, RAB15, RAB21, RAB22A, RAB31, RAB34, RAB3B, RAB3IP, RAB5A, RAB9A, RABL6, RACGAP1, RAD21, RAD23B, RAD50, RAD51, RAD54L, RAI1, RALBP1, RANBP1, RANBP9, RASIP1, RASSF7, RBBP7, RBM14, RBM17, RBM18, RBM25, RBM26, RBMX, RCC2, RCHY1, RCN1, RCOR1, RDH11, RDH14, RDX, RECQL4, REEP5, RFC2, RFC4, RFC5, RGS2, RHBDF2, RHOF, RIN2, RINT1, RIOK2, RIOX1, RIT1, RNASEH2A, RND3, RNF103, RNF114, RNF128, RNF135, RNF26, RNF43, RNF7, RNH1, ROCK2, RPA1, RPF2, RPL22L1, RPL26L1, RPL39L, RPP25L, RPS26, RPS27L, RPS6KA3, RPS7, RPUSD2, RRAD, RRAGC, RRM1, RRM2, RRP1, RRP8, RRS1, RSAD1, RSL24D1, RSPO3, RTCB, RTN4, RTN4IP1, RUFY1, RUVBL2, RWDD1, RXYLT1, RYBP, S100A2, S100P, S100PBP, SAAL1, SAC3D1, SACM1L, SAP30L, SAPCD2, SARAF, SAT1, SAT2, SCNM1, SCO2, SCPEP1, SCRIB, SCYL1, SDC1, SDHA, SDSL, SEC24A, SEC61B, SEC61G, SELENOH, SELENOK, SELENOS, SELENOW, SEMA4C, SEPHS2, SERF1B, SERP1, SERPINB1, SERPINE1, SERTAD1, SERTAD2, SET, SETX, SF3A1, SF3B1, SF3B3, SFXN1, SFXN4, SGSH, SH3KBP1, SHC1, SIRT3, SIVA1, SKA3, SKIC8, SLAMF7, SLBP, SLC16A3, SLC16A5, SLC22A23, SLC25A22, SLC25A28, SLC26A11, SLC27A5, SLC2A4RG, SLC35G2, SLC38A1, SLC3A1, SLC44A1, SLC5A12, SLC7A11, SLC7A5, SLU7, SLX1B, SMAD3, SMARCC2, SMARCD1, SMARCD3, SMARCE1, SMC1A, SMC3, SMC4, SMO, SMYD3, SNAI1, SNAPC4, SNAPIN, SNRNP200, SNRNP35, SNRNP48, SNRNP70, SNRPB2, SNRPD1, SNX1, SNX17, SNX3, SNX8, SORBS3, SP100, SPA17, SPAG5, SPAG9, SPANXA1, SPANXB1, SPANXD, SPC25, SPHK1, SPHK2, SPSB2, SPSB3, SPTSSA, SPTY2D1, SQSTM1, SRA1, SRGAP2, SRI, SRP14, SRPK1, SRRT, SRSF10, SRSF11, SRXN1, SSBP4, SSR2, SSR3, SSRP1, SSU72, ST13, STARD7, STAT1, STC2, STEAP3, STK24, STK39, STK40, STMN1, STX1A, STX4, SUCO, SUZ12, SWAP70, SYNCRIP, TAF7, TAGLN, TARDBP, TARS1, TAX1BP1, TBC1D14, TBC1D15, TBC1D20, TBC1D7, TBC1D8, TBCD, TCEA1, TCEAL3, TCEAL4, TCEAL9, TCF12, TCF3, TCTN3, TDG, TDP1, TEDC1, TEFM, TES, TFAM, TFCP2, TFPT, TFRC, TGM2, TGOLN2, THAP1, THAP8, THG1L, THOP1, TIA1, TIGAR, TIGD5, TIGD6, TIMELESS, TIMM10, TIMM10B, TIMM21, TIMM50, TIMM9, TIMP2, TIPARP, TK1, TKT, TLE5, TLNRD1, TM9SF1, TMEM230, TMEM42, TMEM54, TMEM87A, TMUB1, TMX4, TNFAIP2, TNFRSF1A, TNNI3, TNS3, TOE1, TOMM40, TOP2A, TOP2B, TOR3A, TPD52, TPM1, TPM4, TPR, TPST2, TPT1, TPX2, TRA2B, TRADD, TRAF7, TRAPPC2L, TRIB3, TRIM24, TRIM26, TRIM28, TRIM6, TRIM7, TRMO, TSEN34, TSFM, TSN, TST, TTC1, TUBA4A, TUBA4B, TUBA8, TUBB, TUBB3, TUBB4B, TUBB6, TUFT1, TVP23B, TWF1, TXNL4A, TYMS, TYW3, U2AF1L4, U2SURP, UBA2, UBA52, UBB, UBC, UBE2A, UBE2B, UBE2D3, UBE2E3, UBE2H, UBE2K, UBE2S, UBE2T, UBOX5, UBQLN1, UBR4, UBXN8, UCHL5, UCK2, UFC1, UGDH, UHRF1, UIMC1, UMPS, UNC50, UPF3A, UPP1, UQCC1, USP1, USP11, USP22, USP32, USP39, USP7, USPL1, UTP11, VARS2, VAV1, VMA12, VMP1, VOPP1, VPS18, VPS26C, VPS37B, VPS37C, VPS72, VTI1B, WAC, WDHD1, WDR1, WDR12, WDR20, WDR54, WDR55, WDR75, XRCC1, XYLT2, YARS2, YIPF3, YIPF5, YIPF6, YLPM1, YRDC, YTHDF1, YTHDF2, YTHDF3, YWHAG, YWHAH, ZBTB45, ZBTB5, ZC3HAV1, ZFAND1, ZFAND2A, ZFAND5, ZFP36L1, ZFP36L2, ZFTRAF1, ZNF114, ZNF143, ZNF165, ZNF195, ZNF207, ZNF217, ZNF219, ZNF24, ZNF394, ZNF395, ZNF398, ZNF446, ZNF48, ZNF592, ZNF622, ZNF629, ZNF646, ZNF672, ZNF7, ZNF77, ZNHIT1, ZNRD2, ZWINT
